Paper: PMC3640870
Gene lists read by software from the paper's tables and supplementary files (Rummagene). Names were converted to human gene symbols, whatever the organism studied; row order is not kept.

Column: v1.xml-Table_2-Gene
Genes (16): LAG3, FGF14, INHBA, SLC7A5, IL17RA, SYK, BPI, DUSP1, ESR1, CD74, BMP8A, IL10RB, CD38, IFNA8, OCA2, GNA12

Column: v1.xml-Table_3-Gene
Genes (5): CD74, IL17RA, SYK, CD38, BMP8A
